Paper: PMC5740495
Source: Rummagene, which extracts columns of genes from supplementary tables. Genes are given as human symbols even where the study used another organism, and not in the table's order.

Column: MSB-13-962-s008.xlsx-DILIMOT_C-Term_BirA_fusion-DILIMOT_C-Term_BirA_fusion
Caption: in the cargos selected for validation and detected these in INTS11, EXOSC10, and RPC3 (**Table EV6**)  Table EV6  Click here for additional data file
Genes (11): CSE1L IPO11 IPO4 IPO5 KPNB1 NTSR1 NUTF2 NXT1 NXT2 TNPO2 XPO1

Column: MSB-13-962-s008.xlsx-DILIMOT_N-Term_BirA_fusion-DILIMOT_N-Term_BirA_fusion
Caption: in the cargos selected for validation and detected these in INTS11, EXOSC10, and RPC3 (**Table EV6**)  Table EV6  Click here for additional data file
Genes (12): CSE1L IPO13 IPO4 IPO5 KPNB1 NTSR1 NUTF2 NXT1 NXT2 TNPO1 TNPO2 XPO7

Column: MSB-13-962-s007.xlsx-Table-Name_used_in_this_study
Caption: EV4 from four biological replicates for 10 N‐ or C‐terminal BirA* cargo fusion proteins (**Table EV5**)  Table EV5  Click here for additional data file
Genes (9): CDC27 COPS4 DKC1 EIF3D EXOSC10 HAUS2 INTS11 POLR1D POLR3C

Column: MSB-13-962-s007.xlsx-Table-Other_names
Caption: EV4 from four biological replicates for 10 N‐ or C‐terminal BirA* cargo fusion proteins (**Table EV5**)  Table EV5  Click here for additional data file
Genes (6): COPS4 DKC1 EIF3D HAUS2 POLR1D POLR3C

Column: MSB-13-962-s003.xlsx-Table-Name_used_in_this_study
Caption: modifies even transient interactors that were subsequently affinity purified and identified by mass spectrometry (**Table EV1**)  Table EV1  Click here for additional data file
Genes (14): CSE1L IPO11 IPO13 IPO4 IPO5 KPNB1 NUTF2 NXT1 NXT2 RAN TNPO1 TNPO2 XPO1 XPO7

Column: MSB-13-962.nxml--Unnamed_4
Caption: Our data identify the potential transport pathways for many prominent cargos (Table **1**)  Overview of enriched protein complexes and identified biotinylated subunitsSMC4, hCAP‐D3SMC4DKC1APC3–BZW1, BZW2SATB1CSN4
Genes (5): CDC27 COPS4 DKC1 SATB1 SMC4
